Gene lists read by software from the paper's tables and supplementary files (Rummagene). Names were converted to human gene symbols, whatever the organism studied; row order is not kept.

Genes (6): CD4, CD69, CD8A, ITGAE, KLRB1, TIGIT
Column: EJI-55-e51681-s001.pdf-2-Antigen

Paper: PMC12154168
